Gene lists read by software from the paper's tables and supplementary files (Rummagene). Names were converted to human gene symbols, whatever the organism studied; row order is not kept.

Genes (44): ACO2, AHNAK, AKAP12, AKAP13, ARHGAP21, ATP5MC1, ATP5MC3, ATP5PF, BCKDHB, BOLA3, CDK5, CHD6, CISD1, COLEC12, CRB3, DIPK1B, DST, DUSP6, DYNLL1, EIF2B2, ESRRA, FAT1, FLNA, GLRX5, GRHPR, HINT1, LAMC1, METRN, MRPL12, MRPL15, NDUFA6, NDUFB6, NDUFB9, PIKFYVE, PTCH1, RPS16, SDHB, SEC61B, SMDT1, UNC119, UQCR10, UQCRB, UQCRC1, ZBED5
Column: 12987_2023_436_MOESM3_ESM.xlsx-Additional_File_2-Unnamed_1
Caption: 2, only 46 of these (0.2%) were differentially expressed between the two groups (Fig. **3**)  Additional file 3: Table S3.of all the differentially expressed genes in the choroid plexus of Wistar rats fed control diet or high fat diet. Differentially expressed genes are all genes with an adjusted P < 0.05. The table contains the Ensembl ID (Rnor_6.0) together with the Gene (gene symbol). The MeanBase (DEseq2) is the mean of the normalized transcript count values, divided by size factors, taken across all samples. Log2FC represents the log2 fold change from control diet to high fat diet. A positive Log2FC value thus indicates an upregulation of gene expression in the high fat diet fed rats. Adjusted P value is calculated by the Benjamini–Hochberg procedure (see methods)

Paper: PMC10276479
